Paper: PMC5729245
Source: Rummagene, which extracts columns of genes from supplementary tables. Genes are given as human symbols even where the study used another organism, and not in the table's order.

Column: 12967_2017_Article_1364.nxml--Module
Caption: four sepsis-associated modules with known transcription factors and microRNAs was also performed using WebGestalt [1**3**]  Summary of the transcription factor enrichment analysis results of the four sepsis-associated modulesMidnight blueBrownbELF1SPI1ETV4RUNX1SRFGABPAJUNETV7IRF familySREBF1TanPOU5F1POU2F1
Genes (11): ELF1, ETV4, ETV7, GABPA, JUN, POU2F1, POU5F1, RUNX1, SPI1, SREBF1, SRF
